Paper: PMC9095457
Gene lists read by software from the paper's tables and supplementary files (Rummagene). Names were converted to human gene symbols, whatever the organism studied; row order is not kept.

Column: 41380_2021_1412_MOESM1_ESM.docx-8-12-month_interval_1; 41380_2021_1412_MOESM1_ESM.docx-10-Gene
Caption: Fluvoxamine Maleate, Paroxetine, and Sertraline [23] for individuals with medication data in GS:SFHS (see **Supplementary Materials**)  Supplementary Materials
Genes (8): ARHGAP17, GNB5, NR2C2, PML, TMEM79, TRIM38, UBR4, UNC45A

Column: 41380_2021_1412_MOESM1_ESM.docx-9-Gene; 41380_2021_Article_1412.nxml--Gene
Caption: Fluvoxamine Maleate, Paroxetine, and Sertraline [23] for individuals with medication data in GS:SFHS (see **Supplementary Materials**)  Supplementary Materials
Genes (7): ATP6V1B2, CASP10, HEBP2, KANK1, MYO1E, SKI, SLC5A10

Column: 41380_2021_1412_MOESM1_ESM.docx-11-Gene
Caption: Fluvoxamine Maleate, Paroxetine, and Sertraline [23] for individuals with medication data in GS:SFHS (see **Supplementary Materials**)  Supplementary Materials
Genes (9): BROX, BUD31, CFD, KCTD5, NEGR1, PLA2G4C, PRDM2, XXYLT1, ZNF615
